Gene lists read by software from the paper's tables and supplementary files (Rummagene). Names were converted to human gene symbols, whatever the organism studied; row order is not kept.

Genes (2214): CHRD, UBTD2, SEL1L, RGS10, IMPA1, SEMA3B, LAMA4, CST3, LRRC4C, OXR1, B4GALNT4, TM9SF3, NAMPT, TNFRSF8, PPP2R1A, SEMA3C, NRCAM, CLIC6, GDF15, ALDOC, TNFSF8, ITGB4, CCN2, COL16A1, ELN, CMBL, LRP11, SNCA, MYOC, PSMD10, PLG, PODXL2, TWSG1, SAA2-SAA4, ADCY5, ATP6V1E1, ARL3, SECTM1, MB, NPTX2, GSTK1, SFRP1, MMP14, SELENOM, GUCA2A, ACAN, FCN2, PARK7, SCARA5, CDH19, RASAL2, PPP1R1B, TENM3, MTPN, HSPA1B, CBLN3, CRELD1, MANEA, FSTL4, CNN3, THY1, ST6GAL1, FXYD7, CHST3, SERPINB9, PLD4, EMC10, FBLN2, C1orf56, KRT6A, TWF1, SORCS3, NELL2, LAIR1, KLK11, BAG3, PAFAH1B1, ECM2, GCLC, EXTL3, SLIT1, CFH, PLXNA3, PRKCSH, SLITRK1, RELT, CLSTN3, MAMDC2, LY96, TYRP1, GNS, CYRIB, FABP1, SIAE, IGFBP3, ADAMTSL1, THSD4, PCSK5, LDHB, S100A6, FLNC, PCDH7, CXADR, NECAB1, CPA1, ANXA2, ANK1, CCDC126, PTPRC, CD58, CA3, FAM20C, CXCL16, OLFM2, PRKAR1B, PROCR, CRP, ERVMER34-1, OXT, RNASET2, ZNF511-PRAP1, RTN4R, DNASE1, PIANP, CPVL, CD9, FCGRT, FNDC1, NICOL1, JAML, SCN1B, NTRK2, SUSD5, CHRDL2, APOC1, CCER2, UGGT1, GALNT6, SLIT3, FUT1, MFAP4, ORM1, SDC4, CAP2, CFC1B, SDK1, MAP2K2, PAPPA, TGFBI, ROBO2, MOXD1, NECTIN2, DPEP2, ART3, PEDS1-UBE2V1, HRG, MYOF, C1QB, PDGFRA, COL4A1, SBSPON, MCAM, MXRA7, SORCS1, IGSF8, RPH3A, SLITRK2, SERPINB6, TNFSF12-TNFSF13, GSTM3, SGCE, OSTM1, HEPH, FUT8, APEH, SPRING1, CD276, TGFBR1, HSPA8, SPARC, MEGF9, NRP2, SCG5, ACAA1, ANGPTL3, ANXA5, ECE1, EDA2R, AIF1, CAMK2G, SLC38A10, TMED7-TICAM2, GXYLT1, MMRN1, H2AC20, ZFAND5, GNRH1, WFDC1, COL14A1, ANTXR2, CFHR2, ENO2, NAPB, MAP4, FGFR2, CRISPLD1, NEGR1, ITGA7, TAFA4, BCAM, HCN1, YKT6, AEBP1, PSAP, MMRN2, STX7, CDH18, GLOD4, MYH9, PDIA3, PCDHGA3, GPNMB, TSKU, CRYM, DDR2, VAPA, GLUL, PLBD2, CHPF, OLFML3, ECM1, ATRN, EZR, COL15A1, TOLLIP, KRT84, ADAM28, CTSZ, FZD7, MAP1LC3B, GAA, CARHSP1, SLITRK6, ATIC, FMOD, TAGLN, HAPLN4, GALNT7, COL6A3, FCGR3B, KLK10, GLA, CAP1, SORCS2, GASK1B, PCDH10, SLC4A1, PRSS35, NPW, PGLYRP2, NRGN, CYCS, SHISA7, COL3A1, USP5, HMBS, ITIH5, PFKL, NSFL1C, YWHAB, MMP24, CA12, ITM2C, NLGN4Y, TCEAL3, PGRMC1, TGFB2, C17orf58, LPA, CD99L2, SH3BGRL3, COL11A1, TPP1, VWA1, ARHGEF18, CLSTN2, FAT3, C1QTNF5, LGALS3, PLAUR, MTURN, BPNT1, SRGN, PLXNA4, ADAMTSL4, PCP4, TNXB, MARCO, TRHDE, AFM, TPD52L2, F12, APOB, GPIHBP1, PDCD6IP, HSPG2, COL6A1, CDC42EP4, PCDHAC2, AHNAK, PRRT1, FREM2, CHST7, SERPINA4, CNDP1, COL5A2, MAPT, GPR180, AGT, PDIA4, SNX12, TOR1B, GDF11, CNTN2, VWA7, CNR1, SELENOP, APOD, LMOD1, SERPINF1, DDT, ADGRG2, LRP8, CRYZ, CRB2, PTTG1IP, BMP6, AP2A1, ENPP6, AKAP12, CAND1, KRT8, GGT5, RAD23B, TRH, C4B, CHST15, RNASE6, PI16, COLEC10, PPIA, DSP, CELSR2, TGM2, SYT1, ITM2A, PRSS3, CLN5, GALNT2, RELN, TOM1, CTSS, RNF13, SPRN, PCSK9, CPZ, JAM2, RAN, LRFN5, PON2, TGFBR3, CHST6, HS6ST2, PSME1, FABP4, PRPS1, APOA4, NECTIN1, LYPD6B, GALNT1, LASP1, PLA2G15, EXT1, DNASE1L1, ACYP1, FABP5, SPTA1, APOC3, LPP, TPST1, MAN2B2, AQP4, CRTAC1, DNER, GPR37, ENPP2, ALDOB, F13A1, CNTN1, SPON2, UBAP2L, LINGO2, CANX, IGFBP1, FCN3, ASAH2, CARTPT, C1QL3, COL26A1, FURIN, DBH, CNPY2, SERPINA6, PCDHB16, PDGFA, PLOD1, CD5L, SLC39A6, NEO1, HEPACAM, CSMD3, BLVRA, MINPP1, EIF4G3, LY6H, TNFRSF1B, SHISA5, LMAN2, LGI1, LAMA1, NHERF1, SUMO2, GAL3ST3, CD209, STIP1, RBP1, LRP6, GRB2, PDGFC, CDH8, CALCA, PPT1, C4A, ANXA6, ABCA2, TMEM132C, MFGE8, CKB, GALNT18, CDH5, CCK, APOL1, GABBR1, C8A, IGFBP5, BST1, CFL2, STIM2, EBI3, SERPINA10, SELL, APOH, CHGA, CLEC14A, C11orf87, STMN3, TPM4, COL18A1, DNAJC3, AHSP, AMY2A, CPD, WDR1, FKBP9, NTM, DCHS1, PITPNA, NEFM, IGLON5, ARHGDIA, ADGRL3, GNAI2, ST6GALNAC2, CD200, ITFG1, B3GAT1, IGDCC4, LCP1, CPLX2, INAFM2, NUTF2, PRDX2, GREM2, ME1, BLMH, LTA4H, THSD7A, SLC12A5, TMEM132B, C8G, IGLL1, CBLN4, SEMA6D, FRZB, PCDHGC4, RCN2, CACHD1, ACVR1B, SLC6A5, TAFA1, ADA2, ADPGK, H4C1, MMP19, CRABP1, CPPED1, SEMA3G, C4BPA, HSP90AA1, NAXD, MARCKS, CUEDC2, HSPA4, PGLS, FSTL1, CHGB, MEGF11, BACE1, RSPO2, CAPZB, MRC1, HPCAL1, CDH23, AMY2B, HSP90B1, HCRT, PLIN3, SERPINE1, RAB4A, SEMA4D, TAC1, CDH2, CADM2, LDLR, EHBP1L1, SLITRK3, NPPC, DDI2, SPON1, EPHA7, CAMK2D, OPCML, DAG1, APOC4, EXTL2, ISLR, LTBP1, PCDH12, ST8SIA5, HSPA5, LDLRAD2, ADAM11, FBN1, CDH20, FN1, ZNF648, PVR, STC2, CCDC3, ACYP2, LMAN1, TNFSF13B, SERPINA3, SOD2, MPZL1, SNCB, GPR158, HS6ST1, GDI2, EPHB6, PLTP, MDH2, UNC5A, VSTM2B, UBE2V2, PCMT1, GPX3, SLC4A10, CORO1A, GABRA2, NBR1, FLT4, ST6GALNAC1, LYPD1, PCDH18, MANSC1, MANF, NOTCH3, TENM1, FAM171B, LGALS3BP, SPINT1, MANBA, MARCKSL1, A2M, EMC7, EDN3, HEBP2, KCTD12, PILRA, RMDN1, FSCN1, PRSS27, NRG3, FKBP4, PYCARD, FAIM2, CSMD1, LAMA3, VIP, DIPK1C, DSCAML1, PCDHB15, SPP1, CSPG4, LRP12, QSOX2, ACP2, TBCA, FAM20A, DLG4, MSTN, HYAL1, F7, EFNB1, SCGB1A1, ACTB, FSTL5, INHBC, PFN1, HK1, CPXM2, ERMN, LEP, TTR, PLD3, SCG2, EGFLAM, VAT1L, TUBB4B, AMIGO2, A1BG, BTN2A2, MAT2A, TMEM25, ESM1, CNPY4, WARS1, FKBP2, MET, CNTNAP2, ADAMDEC1, CFHR4, ST8SIA1, ICOSLG, EIF4B, KRT1, APOM, GGT7, MGAT2, CLMP, ISLR2, CD83, CNTN6, FNDC9, SEMA6B, CCL18, CNTN3, CNTNAP5, DIPK2B, CD74, NCAN, SEMA4B, POMK, QPCT, YWHAE, CAPN1, MAP1B, ACTG2, ENPP5, OTUB1, TUBA1C, PPP3R1, LRIG2, MRC2, GDA, APLP2, ACP6, ASTN2, DDX1, SLC5A5, KLK6, SCUBE2, SPTBN1, DHH, RAB5C, LAMB2, GFRA3, GLB1L, SEZ6L, ADAMTS8, PLXND1, PTPRG, PLXDC2, HAMP, RPLP2, SLC6A1, B3GNT8, FLRT3, SYNJ2BP-COX16, ERAP1, LAP3, ALPL, WFIKKN2, SNCG, CHST12, HLA-DRA, NOMO2, MMP2, PGK1, COL28A1, GPC4, TXNL1, FGFR1, GKN1, TNN, LRP1B, PRKAR2A, ADAM22, PDIA6, ECRG4, APOA1, HAVCR2, SCUBE3, SPARCL1, FAM171A1, NTRK3, ACVR2A, ZG16, MYLK, CCL15, PTPRD, FKBP1A, EIF4H, UBE2L3, PDGFD, CDH6, BLVRB, VCL, PGAM2, LPL, S100A1, OLFML2A, PCSK2, PTPRN, PCDHGA5, LILRA4, C1RL, APOC2, RBBP9, CSTB, PCSK1N, PLA2G7, S100A8, HMCN1, CNTNAP4, HLA-DQA1, EXT2, C11orf68, MMP17, PEAR1, LMLN, FAM3C, MIF, LAIR2, MMP15, TFRC, INSR, PPBP, PLCB1, TNFRSF11B, SCN4B, LCN2, VSNL1, ZFPL1, CDH9, NXPH3, UBE2I, ATP1A3, TPD52, ANPEP, MIA, FLRT1, SIRPB1, SUMF1, RARRES2, B4GAT1, PSAT1, LAMA5, SLITRK4, ATP12A, UBL4A, PROZ, TIMP3, PRNP, IL1RAPL1, CNTNAP3, CD300LF, LRRC4B, CFHR3, FCGR3A, MYL6, CTSB, CALB1, NTS, ADAMTS13, FGA, PNP, SLITRK5, F3, KRT14, IL1RAP, CLIC1, CBLN1, GMFG, MXRA8, LEFTY2, LAMA2, ACTN1, VAMP1, SNED1, GNPTAB, KREMEN1, ARL8B, C1QL1, TCTN3, GPR37L1, RNF112, GALNT10, IL6R, HPRT1, FAM241B, THBS1, GNG2, TMEM59L, RGN, ADIRF, ARMH4, PRND, COCH, PKM, PLAU, HEG1, FAM20B, CDH10, DNAJA4, PLOD2, TFPI, UFD1, CADM3, PDCD1LG2, EMILIN1, YWHAH, MASP2, VWF, HHIPL1, LAMP5, FBLN7, LINGO3, XYLT2, MGAT5, MSN, PLEKHB1, EPHA10, CAPZA1, BCAT1, EFCAB14, ABAT, ATOX1, CRHBP, FAH, IDH1, GANAB, ACAT2, IFT25, TMX3, GSN, ITGAV, PRL, LNPEP, FJX1, RNPEP, RHOC, TNFRSF14, GRN, ATP1B2, TGFA, ISM1, B3GALNT1, BGN, MANEAL, TNFRSF1A, FOLR2, DMTN, ALDOA, LUZP2, PRKACB, TNFRSF6B, AQP1, NXPH4, EPDR1, PRDX3, PSMA3, KIAA0319L, CERS2, PCDHB5, PRRT2, APOA2, CILP, OSTF1, PBXIP1, NXPH1, PLA2R1, AP1B1, TNFRSF19, RAC1, HLA-A, JCHAIN, CD14, DNAJB2, POFUT2, SEMA3D, HSP90AB1, GPC5, NIF3L1, DCBLD2, SLC39A12, ARSA, TXN, PLXNA1, FOLR1, DSG1, PLXNC1, TXNRD1, IGF2R, TNFRSF12A, SEZ6, VSIG4, LOX, ALB, LRTM2, VEGFD, MATN2, FKRP, CTSH, TMEM248, HAPLN2, JPT1, DPP6, CAST, NCR3LG1, SPINK5, NID1, ITIH2, RAB7A, NOTUM, CBLN2, SLC1A2, PENK, PDGFRB, ITIH3, LAMTOR5, NLGN3, NPPA, DPP10, ALCAM, NID2, ITM2B, ADGRL2, APRT, ATP2B2, NAXE, PCDH1, GPI, HBG1, BSCL2, PGD, RAB2A, GAL, SH3BGRL2, ITIH1, PLXNB1, COL5A1, PLXDC1, LDLRAD3, TMEM132D, CD84, ERP44, PYGB, SERPINA1, ST6GALNAC5, CDH4, HSPE1, CAB39L, MAN1A1, ICAM5, C4BPB, F5, NME1-NME2, CHL1, NPY, RNF11, CALM3, BTBD17, HNRNPD, CA4, FCGR2A, SULF2, DEFA1, NSF, ATF6B, UBE2M, UQCC3, SLC39A14, MYRF, KRT10, PIGR, KAZALD1, NCSTN, CRIM1, HEXB, DKK3, AAMDC, GSS, GPLD1, CSMD2, NPEPPS, ASTN1, SCN3B, C7, CPA4, CSRP1, PCSK1, NOP56, ITLN1, ANGPTL7, WFDC2, MEGF10, NRSN2, AKAP11, MDGA1, CD81, ADAM10, LGMN, RDX, VGF, PXYLP1, GASK1A, SCG3, ADD2, CTSC, PHB2, IGSF1, DSTN, LYNX1, LINGO1, KDR, COA3, PSMB4, SLC8A2, ANTXR1, CD47, RNF167, SELENOW, EEF1A1, EEF1G, KLK7, SIGLEC14, CADM1, CDH7, B4GALT1, OMG, NEU1, IGFBP7, ADAMTS4, PTPRT, F9, GLRX, MLEC, FETUB, UROD, SCAMP1, AGA, STX1A, MIA3, NRP1, VIM, PRELP, MGAT4A, PCDHA4, EPHB2, ENTPD6, PPP5C, GLCE, CLIC4, CCDC80, ABCA8, TNC, COL1A2, NFASC, PKDCC, GFRA1, SLC3A2, MATN3, CD109, CD300A, EGFR, LRFN4, TXNDC12, RAB6B, KITLG, JAM3, SERPINI1, BPNT2, RTN4RL1, FAM234B, HACD3, CPN1, PCDHGB4, PLXNB3, PROS1, HS6ST3, OGN, SCPEP1, C2, SLC2A1, F10, DLD, CNTNAP1, EFNB3, FABP7, IGFALS, CAMK2A, ICAM1, LOXL1, PGLYRP1, RANBP1, JAG1, COLEC12, GLG1, LSR, PECAM1, MTAP, RFNG, P4HB, CHADL, CENPF, RBP3, SLC25A6, PODXL, LRRTM2, CYTL1, CPE, RPN2, AMPH, METRNL, TIMP4, TXN2, SPOCK2, PTMA, EDNRB, COL6A2, XYLT1, TUBB6, LRRC4, ACE, PCDH19, ADAM15, SYN1, SOD1, DMKN, MFRP, FLOT1, POFUT4, PSMF1, MAG, CHST1, PLA1A, TFF3, XXYLT1, MTUS2, ENG, TNFRSF21, CRYL1, CAT, DNAJB11, CD38, REG1A, B4GALT5, ENOPH1, CFL1, ST3GAL6, PRG4, AHCY, LRP4, NTNG1, BCAN, SMOC1, STX1B, ADM, VCAN, DYNLL2, GC, TLN2, NUDT3, HSPD1, DSC3, STX8, NDNF, RNASE1, PCDHGA10, GSTO1, BMP7, GAS1, MT1E, ANGPT2, KRT78, VASN, TINAGL1, ADGRL1, PDE3A, NDRG2, BAMBI, SVEP1, HYOU1, CSF1, NRN1L, RIC3, TMEM59, VEGFA, BPGM, LTBP2, CD163, KRT16, IDS, UFM1, SFRP4, MESD, LGI3, LSAMP, YWHAZ, CETP, LRP1, LRP2, GABARAPL1, CFHR1, PTPRB, MPP1, C6, PSMA7, PLS3, CRELD2, BDNF, PEBP1, TMEM109, ARHGDIB, FLRT2, ALAD, HLA-DRB3, HCN2, TRIL, SERPINA7, SPOCK3, SPINT2, DLK2, HSPB1, CDV3, RTBDN, UCHL1, IFNAR1, ANG, CRIPTO3, HLA-DPB1, CSF2RA, C3, ANGPTL4, SFRP2, IL6ST, POLR2M, STOM, ADAMTSL2, PCDHGB2, GNPTG, PDIA2, ENDOD1, PKIG, PDXP, CLTC, SST, LAMP1, SDC2, FLNA, HLA-DRB5, IAH1, GRM4, ACHE, EGFL8, NEDD8-MDP1, HAGH, CHRDL1, THBS2, BMP5, DNASE2, OAF, SKP1, FAT2, CPAMD8, PTPA, CTSF, PRSS1, GABARAPL2, RCSD1, PSMB6, OSCAR, CREG1, CD59, HABP2, PRDX5, SRI, RPS28, EMILIN3, RAB10, CPB1, LILRA2, PCDHGA4, PDLIM5, MOG, C11orf96, COL19A1, DYNC1I2, TMED4, AZGP1, PRDX6, CHST10, HTRA1, SEC23IP, B4GALT3, QPRT, TWF2, STC1, CA1, TBCB, GBA1, GLB1, H1-3, SBSN, TF, SSC5D, SAA1, LAMC1, MST1, SEMA3F, GIMAP4, LAMTOR1, FZD1, COLEC11, IGF1, FLT1, LY86, MIEN1, CGREF1, CHST14, L1CAM, EPHB4, MFNG, EIF5A, AHSG, MMP28, UBE2N, CTSO, GRID2, CHSY3, KPNB1, RNH1, SLC12A2, GRIA4, MYDGF, CANT1, SEMA4A, AP2A2, MASP1, SQSTM1, LOC102724023, UQCC4, MGAT1, GGH, FGFBP2, RCN3, ASPN, ADAMTS1, SHISA6, SELENBP1, SLC39A10, SMPDL3A, PRSS23, NRXN2, RBP4, RGMB, PTPRF, SNAP25, YWHAG, LAMB1, QSOX1, DPYSL2, B4GALT2, PCDHB10, TKFC, ENTPD4, GAPDH, TIE1, ERBB3, SCUBE1, C1QTNF4, S100A11, APLP1, ADAR, PGP, BRINP1, METRN, SEMA3E, NPC2, FBLN1, SERPINF2, VNN1, KCNQ2, SYT11, MEP1A, ESD, CSF1R, ISM2, NPM1, DYNLL1, ENPP4, ASRGL1, MT3, NBL1, KCNE5, TENM2, CROCC, CD33, SUMF2, SERPING1, VLDLR, SHISA4, NRXN1, PTPRU, SLC8A1, HPX, ROR1, PREP, PCDHGC5, SEMA7A, TKT, NME3, VMO1, TAGLN2, HP, ATP1B1, COMP, EML2, GALNT4, PACSIN1, FGG, MCFD2, UBL3, CLEC11A, NEFL, KLKB1, PXDN, RTN1, ENO3, TNR, SIL1, NENF, IGFBP2, MAN2A2, USP14, ANGPTL1, SUCO, PSMA1, H2BC21, FGB, GSTM2, AXL, UBC, ENO1, FHL1, FGFR3, SCRG1, CTSD, BMP1, DDRGK1, CD55, LRRN1, PTGES3, APOF, TGOLN2, CPLX1, SORT1, ABHD14A-ACY1, MDH1, QPCTL, AARS1, GOLIM4, CZIB, RTN4, NPTXR, UBA1, GLDN, SH3BGRL, PLBD1, CPB2, SV2C, EFEMP2, VCP, CCN3, WBP2, CLEC3B, EFEMP1, LRRC17, GUCA2B, FNDC4, KRT5, QDPR, FRRS1L, NOTCH2, VCAM1, PIP4K2A, F11, LAMC3, PALM, GOT1, IFNGR1, TMEFF2, SEZ6L2, ARPC5, PPIC, ADAMTS2, KRT2, PZP, KRT74, LTBP3, DRAXIN, SVIP, NPTN, MBL2, MEGF6, AVP, PODN, SPART, CPN2, PNOC, LILRA1, CALB2, WIF1, PCDHGC3, GAL3ST4, WNT6, TPD52L1, LCAT, MXRA5, CFI, CALR, TPM2, TAFA2, NELL1, C1GALT1, FREM1, APMAP, MBTPS1, RETREG2, DZIP3, DDAH1, NEFH, CACNA2D1, SFTPD, SIGLEC9, PTPRS, ADH5, YME1L1, MT2A, WSCD1, CD44, MAN1C1, RCN1, DPP3, TPM1, OS9, SMPD1, BOC, PCDH8, VIT, GAS6, MAN1A2, PAPLN, HNMT, LGALS1, MEGF8, SMPDL3B, EEF2, AP2B1, GFAP, UNC5C, CUTA, THBS3, C1QTNF1, SHH, SUSD2, MPI, SCN2A, IL18BP, PCDH9, APP, TPPP3, NDST4, C1GALT1C1, AGRN, GM2A, MPZ, ADGRB2, ACO1, NCAM2, LAYN, ABI3BP, CA14, CTSA, DSG2, TPST2, BTD, PPP1R7, MAPK1, TMEM132A, CHI3L2, ADAM9, HSPA13, MILR1, THBS4, FCGBP, LTF, LTBP4, NPTX1, FTH1, HBA1, B3GNT9, PF4V1, INHBB, ROBO1, GSR, CRKL, RPLP1, OGFOD3, VSTM2A, NTNG2, C12orf76, CAPZA2, NDST1, PCDHGA6, PIN1, EMILIN2, YIPF3, BMPR2, CEP128, PCSK6, CHIT1, PGM1, PLXNB2, OSMR, IL18, FABP3, CXCL12, CDH12, CACNA2D3, CAPS, PDGFB, LRIG1, SIRPA, IGFBPL1, DSCAM, TMEM51, NETO1, TALDO1, COTL1, ANXA1, DCC, RNF150, C1R, SLURP2, LZIC, PSMB5, PCOLCE, GJA1, F2, VTN, NUDT5, IGF2, HSPA2, GDI1, EPHA4, GSTP1, RNASE2, ATP1A2, HLA-C, GALNT13, B3GNT2, BST2, C1S, TMSB4X, CDH13, SERINC1, CCN5, EPB41L2, PSMA4, HHIP, CNDP2, ABRACL, PVALB, LHPP, TENM4, F13B, SUGT1, KIAA1549L, RAB14, DISP3, CSPG5, VAMP2, AGRP, PTHLH, PTPRM, UBQLN2, PTK7, EFHD1, GALNT11, ANGPTL2, GPC6, LRTM1, VWC2, CD8A, MDK, MSLN, FOLH1, CLUL1, ABHD14A, PAMR1, ACLY, UBE2K, AKR1B1, HPR, CDH3, GFUS, C9, CADPS, NCAM1, RAD23A, PIK3IP1, PLXNA2, PPP1R14A, COL4A2, DLST, INHBA, GPC1, RIDA, SERPINE2, TLL1, PDYN, ESAM, GFRA2, SDCBP, NLGN1, EFNA1, PLOD3, LRFN2, CLU, CPQ, CEND1, DCN, PFN2, ADGRG1, GDF10, POMC, PTPRN2, EPHB1, XPNPEP1, AKR1A1, MAN1B1, THADA, FUCA1, NUDC, ORM2, NLGN2, ILDR2, NPNT, NSG1, ITGB1, PRRT3, TPM3, TREM2, ACTN4, INPP1, PET117, COL1A1, FAM174A, DDR1, SOD3, CD248, SCN2B, ARSG, HBB, SLC9D1, IMPG2, DPT, FAM177A1, TMPRSS5, TGFBR2, WNT4, IL17D, CEMIP, HEXA, IDUA, RGMA, ST6GAL2, RAB4B, CRK, RXYLT1, PSMB7, AKR1C2, FGFRL1, VAT1, TXNDC17, LXN, HLA-E, PAM, LRG1, AJAP1, CFHR5, GSTM1, CST6, AMBP, MYH11, CADM4, CEL, GLIPR2, CACNA2D2, COX17, CTSL, POMGNT1, CLSTN1, TLN1, SCRN1, FAP, IGSF21, GNG12, COL21A1, SRPX, STX12, PPM1L, C1QC, NPC1, OLFML1, HDHD2, RAB1A, EPB42, MFAP5, SPTB, NAPA, ERBB4, DPP7, SPESP1, DGCR2, TPI1, KIAA0319, APCS, H6PD, LRPAP1, RMDN3, ELFN2, FSTL3, BKGD, FAT1, BIN1, PEBP4, DBI, RETREG1, CDH15, H3-3A, EPHB3, LOXL3, PCDHGA9, GOT2, FXYD6, CALML5, CNTFR, PRDX1, EPCIP, HLA-G, ATRNL1, GMFB, APOE, RNASE4, SPOCK1, LBP, ZP2, DSC2, LETM1, TAC3, CRISP3, ATP5F1A, ST8SIA4, LYVE1, HLA-B, MGAT3, RECK, DSC1, FGF3, CST1, FGL2, SLPI, SEMA4F, CHID1, OLR1, ADGRB1, VTI1B, TIMP1, SELENOF, IL13RA1, MAN2B1, GLO1, CCT8, TMEM130, NDRG4, EPB41, S100A4, MRGPRF, ABHD14B, EPHA5, AOC3, LUM, CALU, BCHE, MGP, CA10, ERLEC1, CLIP2, FUCA2, MELTF, GNPDA1, SHBG, BSG, CDC50A, TNFSF12, ASGR2, ADGRB3, IGLL5, C16orf89, ATF6, ACP5, PDCD5, OLFM1, SPINK1, EDIL3, TIMP2, EFNB2, CDH11, NRXN3, NOTCH1, FAM3A, SDF4, FXYD1, STMN1, DDB1, CBR1, CDHR1, PTPRJ, OBP2A, IZUMO4, FTL, JAG2, C1QA, MDGA2, TYRO3, EFNA5, MPST, FDPS, ALDH1A1, AHRR, IFNAR2, STAB1, LFNG, SERPINB1, NAGLU, CHST8, CPXM1, CD320, ULBP2, PCBP3, GRIA2, POSTN, HBD, HEBP1, CCT4, ACP1, PSMB1, PTPRZ1, FIBIN, ITIH4, FBN2, LTBR, SERPINA5, ICAM2, BOLA2, CDNF, DDAH2, PTPRK, GLTP, KNG1, PKD1, CCL19, CD177, S100A13, CAMK2B, TGFB1, CAB39, GOLM1, TPT1, IGFBP6, MBOAT7, PPP3CA, RPLP0, CCL21, ERAP2, PRCP, CD46, HDDC2, CKMT1A, TOMM22, C1orf21, AK1, SEMA4C, BASP1, C8B, POFUT1, CAPG, PTPRR, CHI3L1, NAGPA, COPB2, ADAM23, PRKAR1A, LYPD6, DCD, GALC, FKBP3, C5, UBE2D2, NRN1, GALNS, GALNT16, CHST9, ENTPD5, ADAM17, NUCB1, ADAMTS3, ATP6AP2, UNC5D, CHAD, ASPRV1, PITHD1, PPIB, TMEM132E, ADAMTSL3, TCN2, GGCT, PROC, SDK2, CFD, ACTR3, UGP2, LIPA, PON1, CCL14, OLFML2B, DNPH1, OMD, PAPPA2, SEMA3A, NGFR, TCP1, PSMA5, RNF130, NDRG1, CP, PEA15, GINM1, COL23A1, PDGFRL, ITGAM, CNTN5, CD99, LILRB4, PRRG1, TXNDC5, CD93, PTN, CRLF1, GPX1, ARHGAP36, S100B, GOLM2, HGFAC, TDRD7, COL12A1, ITGB2, UNC5B, IGFBP4, CALY, RTN4RL2, PCDHGB6, BMP4, NUCB2, GNB1, KRT9, SYT7, CD302, GALNT17, CA11, BAX, PTGDS, ROBO4, DNM1, MTSS2, PCYOX1, CPM, PMCH, PCDH17, WSCD2, TPH1, B3GAT3, ARSB, CLEC7A, ASPH, LDHA, GRP, GNPDA2, SF3A1, LAMP2, TAFA5, PEPD, EPHA6, CDH22, KIT, CTHRC1, PGAM1, YWHAQ, CA2, PON3, CTBS, CNTN4, HINT1, ITGBL1, LY75, SLIT2, TAGLN3, ST8SIA3, B4GALNT1, PLEKHB2, GORASP2, SYT2, GALNT15, GAP43, ATP6AP1, ADGRG6, TPBG, OPTN, MERTK, A4GALT, SARAF, ASAH1, SEMA6A, CASP14, SDC1, ST13, CNPY3, FBLN5, CDH1, CFP, ATP1A1, GALNT5, SEMA6C, SERPIND1, MAN2A1, NAGA, NPDC1, SORL1, IFI30, BOLA1
Column: 12014_2024_9507_MOESM2_ESM.xlsx-Batch13-Gene_Symbol

Genes (55): PREP, B3GNT2, ATP6AP2, TIMP4, B4GALT1, FBLN2, ATP6AP1, BDNF, SERPINA3, CHST12, TPI1, XXYLT1, ADAM15, GALNT13, PCSK2, GOT1, QSOX2, CDH7, ARL8B, MMRN1, NUTF2, MGAT5, GGH, FAM3A, SPOCK2, FSTL5, ACP2, ENPP5, SLC39A10, CA11, MFGE8, CRYM, SEMA3G, CBLN3, CLSTN3, ST8SIA3, PCMT1, NDRG4, LAMP2, CHI3L1, EPHA6, LINGO3, CHGB, LCAT, NEFM, ZP2, PCSK1N, SRPX, OLFML3, ANGPTL2, MINPP1, SELL, FAT2, EXTL2, EFEMP2
Column: 12014_2024_9507_MOESM3_ESM.docx-0-Protein_name

Genes (51): THSD4, ATP6AP1, TRIL, CACNA2D2, SELENOF, KCTD12, NRXN2, CHGB, EXTL2, CHST10, ADAM15, GALNT13, FAT2, ST8SIA5, SERPINA3, GGH, APOC3, ST8SIA3, METRN, FBLN2, CEMIP, LAMP2, B4GALT1, BTD, EFEMP2, KIAA0319L, CHST12, NDRG4, ZP2, ANGPTL2, PCMT1, CBLN1, MINPP1, B3GNT2, A4GALT, MCAM, LCAT, CRYM, APOC2, QSOX2, CBLN3, ATP6AP2, TFRC, NEFM, CHI3L1, SLITRK4, CA11, GRIA4, GBA1, FGFR1, NOMO2
Column: 12014_2024_9507_MOESM3_ESM.docx-1-Protein_name

Genes (53): TIMP4, CHST12, MGAT5, SEMA3G, CBLN3, CLSTN3, NDRG4, PREP, NEFM, BTD, SERPINA3, SLITRK4, B3GNT2, CHI3L1, CHGB, ATP6AP2, KCTD12, ATP6AP1, GRIA2, FBLN2, MINPP1, GBA1, LINGO3, PCSK1N, GRIA4, SLITRK2, DPP7, VWA7, ANGPTL2, EFEMP2, CRYM, BDNF, QSOX2, ADAM15, FSTL5, PDYN, LAMP2, CAMK2B, CHST10, GGH, LCAT, METRN, PCMT1, SERPINE2, CDH7, FAT2, ZP2, ENPP5, A4GALT, ST8SIA5, MFGE8, B4GALT1, TIMP3
Column: 12014_2024_9507_MOESM3_ESM.docx-2-Protein_name

Genes (8): PREP, CNTNAP2, FBLN2, GOT1, GGH, HAPLN4, ATP1B2, EPDR1
Column: 12014_2024_9507_MOESM3_ESM.docx-3-PSP_vs_PD_plus_HC

Genes (1293): TNFRSF21, CDH18, PCDHB15, SNCB, SLPI, PREP, SEL1L, MASP1, ITIH4, ATP6AP1, B3GNT8, OPCML, CALB1, FGB, STX1B, SERPINE1, SELENBP1, ZP2, GRIA4, SUGT1, CTSL, GOT2, COL15A1, ENO1, ATP1A2, LAMP2, PCDHGA9, LRP1, CPN1, CRELD2, MAN2A1, HEPH, CADM3, SERPINA4, FAT2, CLSTN3, XXYLT1, SNCA, PZP, SERPINA6, SFTPD, UCHL1, LRFN2, SERPIND1, LAYN, CCN3, ANXA5, APOL1, COL1A1, KIAA0319, SULF2, MGAT5, ACTB, IL18BP, ESAM, FKBP2, NCAM1, EPHB3, DNER, EGFR, IGFALS, DPEP2, MANBA, CFHR2, GSN, EPHB2, ADAM10, MIA3, ENOPH1, C1QB, GFAP, OLFM1, SLC38A10, PRRG1, VWF, LRRN1, LINGO3, FBLN2, DBI, ACP2, CD9, GOLM1, DSC3, SBSPON, ANXA1, HDHD2, PALM, SAA2-SAA4, GALNT6, CA14, C2, CCDC126, COLEC11, APOM, BOC, THSD4, DPP3, HEXA, IGSF8, SVEP1, MCFD2, CTSZ, LAIR1, DSG2, TNR, TIMP4, NPTN, GPC6, LSAMP, NUCB1, MARCKS, CNTN4, PCDHGC4, COL21A1, CA4, ARSA, LGMN, APOA4, CDH20, CD81, CNTNAP4, B4GALNT1, CSTB, ACHE, FUCA2, HEPACAM, DCHS1, PODN, ERBB3, ANGPTL7, CCDC80, NUTF2, SELL, SHISA4, EPDR1, CD302, PAM, ITGAM, MAN1A1, MFGE8, ENPP2, CHST6, JAM3, CDH11, SHBG, B3GALNT1, TAC1, PRKAR1A, ITIH3, GSTO1, EFNB3, OTUB1, VIT, COL3A1, KIAA0319L, PGRMC1, PPT1, ROBO2, DKK3, DIPK2B, RARRES2, NXPH1, SERPINI1, B4GAT1, CAT, KLK7, AHSG, ORM1, TMPRSS5, ART3, LYNX1, QDPR, KLK11, TBCA, ECM1, CUTA, DPP6, MAN1A2, PEA15, METRNL, GSS, LYVE1, EXT1, APOA2, PGK1, PILRA, MEGF9, GPNMB, ADGRL1, EDA2R, NPY, TXNDC17, TAFA5, COL12A1, SYT1, NPTXR, SPON2, PCSK1N, PCDH17, TMED7-TICAM2, CSMD2, DNM1, APOE, PAMR1, CTSO, ST8SIA3, PITHD1, LAMC3, ICAM5, STMN3, LRIG2, CNTNAP2, SIRPA, APP, SEMA4D, VCAM1, ADGRG1, MELTF, FGFR2, IGLON5, TRIL, F2, VSTM2A, PXDN, IGFBP7, CPAMD8, CLU, EPHA10, ADIRF, ST8SIA4, OLFML2B, SGCE, MYL6, HBA1, SST, PGLS, HSPA13, SERPINA3, TGFB2, SFRP2, IGLL5, GNS, BRINP1, CPB2, NRXN1, SYT11, TM9SF3, MDH2, AGT, CRABP1, ULBP2, PTN, PCSK5, SPOCK2, TXNDC5, AQP4, TMEM132A, F12, CPD, SOD2, B3GNT2, NRGN, MIF, S100B, GAS1, NEFM, QPCT, CST3, CACNA2D2, CHRDL1, ADAM15, SFRP4, AHNAK, ALDOC, LCN2, ADAMTS2, GALNT11, PCOLCE, OSMR, TAGLN, JAML, TGFBR3, FCGBP, DAG1, YWHAG, CHST7, PCDHGC3, SLC39A10, CNTN3, HPX, CFH, VIM, FGL2, ADGRB2, SORCS1, TAFA2, RGMB, LRIG1, SEMA4C, CBLN3, CHGA, DNASE2, LGALS1, GLG1, LAMB2, GASK1B, ITGBL1, SORL1, CXADR, NCR3LG1, LTBP4, SLITRK4, CHI3L2, GOLM2, IGFBP3, EGFLAM, SHH, VAMP2, FHL1, QSOX1, PODXL2, SEMA3F, FABP3, CEND1, PRNP, STC1, NRSN2, CDH13, PRDX5, LFNG, C4BPB, GRP, HK1, EFEMP1, CTSH, ADAMTS3, FSTL3, NRXN2, MRC1, CGREF1, TMEM132D, MMP2, FRZB, CNTN1, AJAP1, KDR, EFNA1, SCG2, ATP2B2, ARMH4, NRN1, OLFML3, CD163, ALDOA, SLITRK5, CFD, SEMA6A, GALNT17, VWA1, CPB1, CD320, C8G, SCRG1, GNPTG, IGF1, PCSK9, PTPRG, FN1, CP, CA10, FKRP, PLD4, LY6H, GM2A, NSG1, PGAM1, PPBP, MT3, LCAT, CDH6, LSR, GLDN, GALNT18, THY1, PTHLH, FAM3A, NPDC1, ITIH1, LRTM2, C16orf89, GLRX, VSTM2B, LTBP3, YWHAE, SF3A1, SCUBE2, SERPINF2, CRELD1, ADAM11, C1QTNF4, LILRB4, RNASE6, KLK6, EDN3, FAM20A, GALNS, LRP11, FAM20C, F9, HEXB, TIMP3, ENPP6, KRT9, SORT1, MARCO, TPI1, FBLN7, FURIN, ADGRL2, SNED1, AFM, SNCG, PCDH19, S100A11, CDH2, CDH23, RBP4, NAGA, NOMO2, CTSA, EFCAB14, ADAM23, HSPB1, TGFBI, PLOD3, CDH7, TPP1, VMO1, PEBP4, ANGPTL2, C8A, MEGF10, ALDH1A1, SPRING1, ATP6AP2, KNG1, GINM1, LRRC4, CALY, C8B, PLTP, HSP90AB1, MT2A, NTRK3, LAMA5, MAG, ENO2, CLEC11A, CAMK2B, HYAL1, IGFBP2, CTSB, GFRA1, JAG1, UBE2V2, IGFBP4, ADAM17, COL6A2, C1GALT1, RNASET2, PTPRC, CHST3, XYLT1, CELSR2, PDIA6, HSPA1B, CNTN6, CBLN1, PSAT1, TCN2, CTSF, APOC2, TNXB, APOD, ADAMTSL3, AOC3, AGA, IDS, TXN, CPZ, LTA4H, EPHA4, AP1B1, RTN4RL1, EXT2, SLITRK3, FGFR1, IGFBP5, MXRA8, FOLR1, BAMBI, UBE2L3, RNASE2, PRRT3, NUDC, PDGFA, TNFSF13B, NDRG4, THBS2, MANSC1, XYLT2, PROS1, ADM, LRRC4B, CD58, BACE1, NAXE, PARK7, CD14, AXL, SEMA3A, COL4A2, GGT7, VNN1, PLOD1, PDYN, NFASC, PLXNB1, ITIH2, IGSF1, CRIM1, SCN4B, JCHAIN, PTPRM, PCYOX1, TGOLN2, VWA7, LAMC1, HEG1, CCL14, UNC5B, AK1, TPBG, SLC12A2, C1R, GOT1, GAPDH, KLK10, BASP1, ROR1, OAF, HLA-DRA, STAB1, CLIC4, TALDO1, BPNT2, MGAT1, CD55, NPPC, LNPEP, CD74, AKR1A1, SRPX, WFIKKN2, HBD, MIA, CDH3, PCSK1, MASP2, EXTL3, IGSF21, PLG, SCN3B, NXPH3, ICAM1, APLP2, CA11, CACNA2D1, FUCA1, NBL1, CBR1, WSCD1, PNOC, EZR, PGD, HSPA5, SLC39A12, PRKCSH, CAMK2G, SERPINA1, SEMA6B, PLA2G15, NPEPPS, CETP, GASK1A, LY75, GGCT, PTPRF, SPARC, MAN2B1, APMAP, FCGR3A, MYDGF, MINPP1, SEMA3B, SLC12A5, DCD, PFN1, MATN2, INHBA, MYOC, ADGRL3, EDIL3, TAC3, CXCL12, PCDHGC5, TNFRSF12A, APOB, ANG, BCAN, ADGRB1, LTBP1, PI16, FOLR2, C1QC, C4B, SDF4, HS6ST1, SIAE, FAIM2, ZNF511-PRAP1, LRP1B, RCN2, B4GALT3, SOD3, DRAXIN, STX7, MMP28, EFNB2, TMEM59, MDK, DCC, CD33, HSPE1, ATP1A1, GSR, NPTX1, PCMT1, HAMP, TINAGL1, FSTL5, CXCL16, C1QA, DLST, F11, MLEC, LAMP1, GRB2, ANGPTL4, DPP7, NCSTN, B4GALT1, DSC2, ERAP2, PCDHAC2, FBN1, VSIG4, CRHBP, YWHAB, FLRT2, WNT4, ORM2, NXPH4, DDAH1, CPE, AMY2B, VGF, EPHA6, PDIA4, UNC5C, CNTN5, NUCB2, SLITRK1, GGH, ELN, NAGLU, COL4A1, SORCS3, CRYM, CHST10, YIPF3, HAPLN2, NLGN1, COL14A1, THBS1, CHST15, PIGR, GSTP1, C4BPA, SEMA4B, TPM2, BST1, CD200, CAPG, F5, HABP2, ERAP1, CAMK2A, HCRT, PTPRD, PTPRK, IGFBPL1, NRXN3, PIK3IP1, PROCR, TIMP2, FAM20B, NCAN, FAM3C, SERPINB1, MAN2B2, CSF1, FCGR2A, CFHR1, CD59, SELENOM, PLXDC1, GPR37L1, BGN, LRP8, GOLIM4, CLSTN1, POFUT4, SERPINB6, STX12, C1S, IGLL1, PPIB, COA3, NOTCH1, APOH, CPLX2, TAGLN2, CLIC1, SIL1, DLK2, SCPEP1, CPXM1, MFRP, CYCS, COLEC12, VTN, AMBP, ADAM9, INAFM2, MAN1B1, SEMA3C, TMEM25, NEU1, GANAB, NGFR, ISLR2, NEGR1, CORO1A, VCAN, ALCAM, SLC3A2, LDHB, NTM, C3, CEMIP, EFNA5, DLD, EFEMP2, PTK7, C11orf87, SORCS2, NECTIN1, KRT2, C9, PTPRZ1, MDGA2, CD47, STMN1, LYPD1, SMOC1, GAP43, AVP, PTPRN2, CD46, MMRN2, COL28A1, ECM2, DPT, ANGPTL1, C5, RNF13, ASAH1, DBH, HAGH, GAS6, PTGDS, HS6ST3, PCDH1, PTPRJ, GRN, CDH8, FBLN1, LAMB1, COMP, GPC5, ST8SIA5, LIPA, SLC5A5, LUM, TFRC, WDR1, NHERF1, CLSTN2, TAGLN3, CBLN4, NRP2, SERPINA10, FABP7, CZIB, ABI3BP, ENG, ACYP1, CNDP1, VWC2, CPVL, COL11A1, MBL2, TPD52L2, APLP1, SERPINA7, SOD1, PBXIP1, A2M, LMAN2, CNTNAP5, CHAD, CLN5, APOF, EEF1G, CHST12, PCDH10, TPPP3, PVALB, NTRK2, CPPED1, TYRO3, SYT2, GBA1, CACNA2D3, MESD, COTL1, S100A4, PCSK2, KRT14, GAL3ST4, PIANP, NEO1, GALNT16, LAMP5, LHPP, PCP4, THSD7A, PLXNB3, REG1A, NLGN2, CD177, TTR, KCTD12, ATP1B2, SUSD5, LBP, PKM, BLVRB, OMG, IFI30, TMSB4X, NICOL1, GLIPR2, RECK, CSF2RA, PEBP1, PTPRR, MMRN1, FKBP1A, F13B, TF, PMCH, KRT10, BDNF, H2AC20, HSP90B1, F13A1, IMPA1, DDT, VIP, ENDOD1, ICAM2, HPRT1, CDH9, CD5L, FSCN1, RTBDN, OLFML1, CLUL1, SPP1, SCG5, MAN1C1, CADM1, APOA1, GDA, SCG3, WBP2, FABP5, LCP1, CALM3, CANX, SPINT1, LEFTY2, BMP6, S100A6, WARS1, SFRP1, MGAT2, VASN, CTSS, PCDH8, NLGN3, CHID1, CRB2, HPR, C1QL3, IGFBP6, CNTFR, FAM174A, ARL8B, PLXDC2, F10, CCN2, PAPLN, GPX3, YWHAQ, HSPA8, EXTL2, GALNT2, MMP24, GALNT7, LY96, SEMA3G, PRDX6, FAT1, ACTG2, GFRA3, CRTAC1, A4GALT, AP2B1, AGRN, GPLD1, CHL1, SERPINE2, HRG, SEZ6L2, B3GNT9, CHGB, ATP1B1, KIT, DISP3, IL1RAP, NID2, SEMA6C, FLRT1, SPON1, CDH22, CACHD1, HSP90AA1, FMOD, MCAM, ESM1, PCDH7, EMILIN1, PDIA3, FABP4, TIMP1, CLMP, CEL, ARHGDIB, RTN4R, ERP44, ST6GAL2, F3, BLMH, HSPG2, MATN3, METRN, TRHDE, PTPRS, PSMB1, SSC5D, CTHRC1, SLITRK2, CHI3L1, COL5A1, PROZ, DGCR2, HAVCR2, JAM2, ST6GAL1, ATF6B, NSF, GALNT10, UBA1, PDGFD, BCHE, GPI, PDGFB, CDH5, KRT1, C4A, COL18A1, NOTCH3, IFNAR2, GDF11, SMPDL3A, MAN2A2, CSF1R, NDST4, SHISA6, LDHA, H4C1, BTN2A2, AEBP1, CCER2, GPR180, ATRN, PRRT1, CYTL1, MOG, GABARAPL2, SEMA6D, BCAM, OGN, SEMA3D, NRCAM, PTPRT, GFRA2, EDNRB, LMAN1, APCS, RBP3, MET, RTN4RL2, NPC2, CADM4, MST1, GALC, ERBB4, FSTL4, CDH4, FGG, TENM1, EPHA7, MFAP5, CPXM2, ISLR, GAA, PDGFRB, CLEC3B, ACAN, OLFM2, LGALS3, SEMA7A, SERPINF1, OXT, OMD, GALNT1, EMILIN2, C6, NCAM2, GDI2, CTBS, ITGA7, LTBP2, PLS3, SH3BGRL, PGLYRP2, HGFAC, ICOSLG, LRG1, AZGP1, ASPH, PRDX3, PRELP, RCN1, CHST8, SRGN, DPP10, CA2, YWHAH, COL1A2, GMFB, GLO1, FZD1, EMILIN3, HMCN1, PTPRN, SPOCK1, DSP, APOC3, SCN2B, CTSC, P4HB, TMEM132C, IDH1, CST6, TMEM59L, CFHR5, SCUBE1, H2BC21, PLXNA1, MRC2, HP, LGALS3BP, DNAJC3, GRIA2, ALB, B4GALNT4, SCRN1, TOLLIP, ADAMTS8, GALNT13, OS9, RMDN3, RNH1, TPM4, MMP17, CALR, TNFRSF1A, VCL, C1orf56, FGA, CCK, CDH15, FAH, TAFA1, MFAP4, CD99L2, ANTXR1, DDB1, MGP, RNASE4, DCN, TIE1, LDLR, NTNG1, FLNC, CARTPT, MOXD1, ABCA2, CPQ, SPRN, TMEM132B, LUZP2, UNC5A, OSTM1, FTL, ENPP5, ATRNL1, SPARCL1, ASTN1, PAPPA2, MXRA7, CD93, GPC1, EEF2, C7, POSTN, ADAMTS1, CANT1, PVR, KLKB1, ADAM22, CHST1, C1RL, SPOCK3, NID1, L1CAM, FETUB, PLXNB2, CFHR3, ST6GALNAC1, FBLN5, CADM2, KRT5, DCBLD2, SUMF2, CPM, HTRA1, CKB, STC2, TWSG1, PPIC, PRG4, QSOX2, THBS4, GALNT5, CHRD, VLDLR, PCDH9, ADGRB3, FREM2, NPTX2, POMGNT1, PROC, ANPEP, OXR1, EFNB1, GPR37, CD248, NOTCH2, CPN2, TNFRSF19, MDH1, GDI1, CRISPLD1, BTD, ITGB1, RELT, MEGF8, APOC1, PRCP, SELENOF, DYNLL2, ITM2A, HSPA2, PLBD2, FLNA, PON1, DIPK1C, SHISA5, COL6A3, FSTL1, IL6ST, SEZ6L, NELL2, FAM171A1, SELENOP, BPNT1, KIAA1549L, PRDX2, RDX, GPC4, AKR1B1, ROBO4, NENF, VAPA, PDGFRA, PENK, GPR158, CNTN2, CSPG4, DMKN, SEZ6, MSN, CNPY3, ADAMTSL2, FGFR3, A1BG, CD109, C1QTNF5, PON3, SERPINA5, MYH11, HAPLN4, PLD3, PSAP, ADAM28, LRRTM2, YWHAZ, TMED4, SIGLEC14, LINGO1, IGF2R, MSTN, WFDC2, ESD, FRRS1L, MDGA1, MANEA
Column: 12014_2024_9507_MOESM4_ESM.xlsx-Sheet1-Unnamed_133

Genes (187): SPOCK2, ASPH, CLSTN3, SEMA6A, QPCT, CHST15, NAXE, PREP, PCSK2, MMP24, PDYN, MDH2, SLITRK2, PCMT1, ISLR, SERPINE2, ALDH1A1, SEMA4D, PTPRN2, TAC3, QSOX2, VWC2, A4GALT, BGN, ADGRB1, LCAT, NDRG4, MGAT2, SCG2, LINGO1, TMEM132A, CA11, CPPED1, OS9, CLSTN1, FAM20B, TRIL, SEMA3G, EFEMP2, ERP44, CRYM, CHST12, CPE, EXTL2, NRXN2, COA3, FBLN2, NEFM, LDLR, SEMA6C, SPON2, CLU, EPHA6, SERPINA3, KCTD12, B3GNT2, DLST, RELT, CTSO, ENPP5, GRIA4, ATP6AP1, CDH22, FLRT2, MFAP4, APOC2, CDH7, CACNA2D2, NRXN1, TIMP3, ACP2, SELL, NXPH1, CHST10, BTD, METRN, FSTL4, PCSK1, LFNG, CNTNAP4, TMEM132D, FBLN1, PTPRN, GRIA2, MMRN2, MMRN1, BDNF, AP1B1, CAMK2B, ADGRL1, AP2B1, ROBO2, GOT1, B4GALT1, SRPX, ZP2, SEMA7A, XXYLT1, PTPRR, WSCD1, CTSA, FAM3A, CNTNAP2, CHAD, ADGRL3, LRP1B, ADAMTS2, H2BC21, ATP1B1, NRSN2, ST8SIA5, SERPINI1, PDGFD, HPRT1, ADAM11, SCN2B, AMY2B, MFGE8, GLO1, GGH, TMED7-TICAM2, PRDX6, ST8SIA3, LINGO3, GBA1, PCSK1N, TPI1, IDS, VGF, BRINP1, PENK, ITM2A, SLITRK4, B3GALNT1, PCDH9, CA10, RTN4R, CHST8, PTPRM, NLGN2, SEMA6B, PLOD1, MGAT5, GDF11, FSTL5, PSMB1, GALNT13, NUTF2, NPTX1, ATP6AP2, CNTNAP5, EPDR1, L1CAM, TIMP4, CBLN3, TRHDE, CHI3L1, VNN1, ADAMTSL2, ANGPTL2, RGMB, NCR3LG1, CDH23, XYLT1, VWA1, ADAM15, CHGB, SEMA3F, MAN2B2, VWA7, ARL8B, EXTL3, SEMA4B, PAM, SLC39A10, DDB1, LRIG1, SCG5, LAMP2, LRFN2, GANAB, FAT2, CBLN1, SYT1, OLFML2B, MINPP1, OLFML3
Column: 12014_2024_9507_MOESM4_ESM.xlsx-Sheet2-Unnamed_7

Paper: PMC11437921 (part 13 of 14)
